Source: Rummagene, which extracts columns of genes from supplementary tables. Genes are given as human symbols even where the study used another organism, and not in the table's order.

Genes (1326): A2M A3GALT2 AAAS AADAT AARSD1 ABCA1 ABCA2 ABCC12 ABCF2 ABHD15 ACADL ACAP2 ACBD5 ACKR3 ACOX2 ACP5 ACSM3 ACTL10 ACTL6B ACTR10 ACTR1A ACVR1C ACY3 ADAM17 ADAMTS6 ADAMTSL4 ADAP2 ADCK1 ADCY4 ADCYAP1 ADD1 ADGRL4 ADH5 ADM ADSL AGAP2 AGGF1 AGPS AIDA AKAP10 AKIRIN2 AKTIP ALDH16A1 ALDH1A3 ALDH2 ALG6 ALKBH4 ALOX12 ALOX12B AMIGO2 ANK1 ANK2 ANKMY1 ANKMY2 ANKRD37 AOC1 AP1AR AP1S2 AP3B2 APBA2 APC APOBEC1 APOBR APOC3 APPL2 ARFGAP1 ARFGAP2 ARG2 ARHGAP31 ARHGDIB ARHGEF25 ARIH2 ARL5A ARMH3 ARPC1B ARV1 AS3MT ASB2 ASB7 ASIC5 ASNS ASPG ATF3 ATP11B ATP6V0E1 ATP6V1E2 ATP8B2 ATXN10 AVPR1A AZIN1 B4GALNT1 BAG1 BANP BARHL2 BATF3 BCL2L13 BCL2L14 BCO2 BCS1L BDH2 BDKRB2 BEST1 BFSP2 BGN BIRC7 BLZF1 BMF BMP2K BOD1 BORCS5 BRF1 BRIX1 BST2 BSX BTBD3 BTC BTG2 BUB3 C1QTNF3 C2 C3 C4A C5AR1 C7 CACYBP CALCR CALML4 CAMK1G CAMLG CAND1 CANT1 CAPG CAPN10 CAPN3 CAPN5 CAPZA1 CARD14 CARD6 CARF CARNMT1 CASP1 CASP6 CASS4 CAST CASTOR2 CAV2 CBX8 CCDC116 CCDC125 CCDC15 CCDC6 CCDC61 CCDC68 CCDC78 CCDC80 CCL3 CCL4 CCNK CCR3 CCT3 CCT7 CD109 CD14 CD200R1 CD22 CD34 CD44 CD48 CD68 CD70 CD79B CD82 CD8A CD8B CDC42BPB CDH23 CDHR1 CDKN1C CDKN2B CEACAM18 CEBPB CENPN CEP68 CFAP126 CFAP251 CFAP52 CFD CFL2 CFP CHAD CHD1L CHDH CHIC2 CHMP6 CHP2 CHRAC1 CHRM5 CHRNB4 CIAO2B CIMAP1B CISH CKM CLCC1 CLCF1 CLDN19 CLDN6 CLEC10A CLEC12A CLEC4A CLEC5A CLEC7A CLP1 CLPP CLXN CMAS CMTM6 CMYA5 CNEP1R1 CNOT10 CNOT7 CNPY3 CNR2 COASY COG2 COG6 COL23A1 COL24A1 COL9A2 COMT COPB1 COPS4 COPS7B CP CPD CPLANE2 CPM CPN1 CPPED1 CRABP1 CRB3 CREM CRH CRIP3 CRY1 CRYGN CRYZL1 CSF1 CSF2RA CSF3R CSMD1 CSRNP3 CTBP1 CTDSP1 CTNNA1 CTNNA2 CTNNB1 CTPS1 CTSC CTSZ CTTNBP2 CUL2 CUTC CWF19L1 CXCL13 CXCL16 CYBA CYBB CYFIP1 CYP27A1 CYP2S1 CYP2U1 DAAM2 DAP DAP3 DARS2 DCAF17 DCAKD DCST1 DCTPP1 DCUN1D2 DDB1 DDX49 DDX52 DDX59 DEDD DEF6 DEFB129 DENND1C DGKD DGLUCY DHCR24 DHPS DHRS11 DHX29 DHX58 DIS3L2 DIXDC1 DLK2 DNAAF19 DNAJB7 DNAJC11 DNAJC17 DNAJC18 DNAJC21 DNAJC22 DNAJC30 DNASE2 DNM3 DNTT DOCK1 DOCK3 DOCK5 DOK1 DPY19L1 DPY19L3 DPY30 DPYD DRC5 DRD3 DSE DSG2 DTL DUOXA1 DUSP26 DYNC1H1 DYNC1LI1 E2F4 EBF2 EBPL EEF2 EEPD1 EFCAB12 EFCAB3 EFS EGLN2 EID1 EIF2AK2 EIF2AK3 EIF2B5 EIF2S2 EIF3B EIF3C EIF3K EIF4G1 ELAVL4 ELF3 ELK3 ELMO3 ELOVL2 ELP2 EME2 ENO4 ENPP2 EPHX1 EPOR EPS15L1 ERAP1 ERG28 ERGIC3 ETAA1 ETFBKMT EVA1B EVC EXOC1 EXOC2 EXOSC1 EXOSC3 EZH1 F11R F2RL3 F5 FABP4 FAF1 FAF2 FAM114A1 FAM13B FAM151A FAM169A FAM171A1 FAM171B FAM222B FAM53B FAM76A FAS FBXO17 FBXO28 FBXW8 FCGRT FES FEZF1 FGF3 FGFBP1 FGFBP3 FGFRL1 FHL5 FHOD1 FIGN FILIP1L FKBP4 FMO5 FNDC1 FOLR2 FOXF1 FOXJ3 FOXRED1 FRY FSCN1 FSD1 FSHR FTSJ1 FUCA1 FUOM FUT7 FXR2 FXYD2 FXYD3 FXYD5 FYTTD1 FZD2 FZD6 FZD9 FZR1 G6PC1 GAB1 GABRQ GALC GALNS GALNT1 GALT GANC GAP43 GCHFR GCK GCNT1 GDF15 GEM GEMIN5 GET4 GGN GGPS1 GGT1 GGTA1 GJB1 GLDC GLIPR2 GLIS1 GLRA2 GMFG GNB1 GNL3L GPAT3 GPD2 GPN2 GPR12 GPR137B GPR15 GPR153 GPR156 GPR45 GPR84 GPX1 GPX8 GRB2 GRIPAP1 GSDMD GSDME GSN GSTP1 GTF2F2 GTF2H4 GTSF1 GUSB GYS2 H6PD HAAO HACD4 HARBI1 HCAR2 HCFC1 HCK HDC HECTD3 HEMGN HERC6 HEXA HGD HHEX HIKESHI HIVEP3 HK2 HK3 HLX HMBS HMGCL HMGCS1 HMOX1 HNRNPUL2 HOMEZ HPN HPSE HRH2 HS1BP3 HSD11B2 HSD17B10 HSF2BP HSH2D HSPA14 HSPB1 HSPB8 HTR1B HTRA3 HVCN1 HYAL1 HYAL3 IAH1 ICOSLG ID3 IFI30 IFI44 IFIH1 IFIT2 IFITM3 IFT46 IFT52 IGFLR1 IGLON5 IKBKE IKZF1 IL10RA IL13RA1 IL15 IL17RA IL21R IL4 IL6ST IMP3 IMPA1 IMPG1 INAFM1 INHA INSIG1 INTS8 IP6K2 IPMK IPO9 IQCF1 IRAK1 IRAK4 IRF1 IRF2BP2 ITGA6 ITGAL ITGAV ITGAX ITLN1 ITPR2 ITPRIPL2 JADE1 JAKMIP2 JUND KAT2A KAT5 KAT8 KATNB1 KAZN KBTBD4 KCNH2 KCNK3 KCNMB2 KCTD3 KCTD7 KIF1C KLF1 KLF14 KLF2 KLHL27 KLHL32 KLHL34 KLHL9 KLK11 KLK8 KRAS KRT13 KRT18 KRT34 L3MBTL1 LACC1 LAP3 LCP1 LDLRAD4 LEP LEPROTL1 LGALS3 LGALS3BP LHFPL2 LHX1 LIG4 LIPT1 LMO1 LMO2 LMO4 LONP2 LPAR5 LPCAT3 LPP LRFN2 LRRC20 LRRC25 LRRC3 LRRC39 LRRC4 LRRC40 LRRC59 LRRC75A LRRK1 LRRN4CL LSG1 LSM1 LSM7 LSP1 LST1 LTB4R2 LTBP2 LTBR LTN1 LYAR LYL1 LYN LYPLA2 LYRM2 MAEA MAF MAGED1 MAN1A1 MANBA MANEA MANF MAP10 MAP3K11 MAP4K5 MAP6 MAPKAP1 MARF1 MARK2 MARK3 MARK4 MAX MB21D2 MBNL3 MCPH1 MDH1B MDK MDP1 ME2 MEAF6 MED20 MED28 MEN1 METAP1 METRN METTL17 METTL21C MGAT4C MGAT4D MGMT MGST1 MGST2 MID1 MIF4GD MINDY4 MITF MKRN1 MLH3 MLKL MMP12 MMP19 MNMIP1 MOB1A MOB3C MON1A MORF4L2 MOS MOXD1 MPZL1 MRC1 MRGPRE MRGPRX2 MROH7 MRPS33 MS4A4A MSH3 MSH5 MSMO1 MST1 MSTO1 MT-ATP8 MT-CO2 MT-CYB MT-ND3 MTA3 MTFMT MTFR1L MTHFS MTMR14 MTUS2 MUC13 MUC6 MVK MVP MXD1 MXD3 MXRA8 MYD88 MYH7B MYO10 MYOM1 NAA30 NABP2 NACC1 NAGLU NANS NAT2 NBAS NCKAP5L NDN NDST2 NDUFAF8 NECTIN4 NEDD9 NEK6 NET1 NEURL2 NEURL3 NEXN NFATC1 NFKB1 NFKB2 NICN1 NIPAL1 NIPAL2 NISCH NKAIN3 NKD1 NKX3-1 NLRX1 NMB NME7 NMNAT3 NOD1 NOD2 NODAL NOL3 NOP56 NOS2 NOVA1 NPEPL1 NPHS2 NPR1 NR0B2 NR1H3 NR2C1 NR2F6 NR5A1 NRCAM NRROS NSFL1C NSUN5 NT5C2 NT5E NTRK2 NUBP1 NUCKS1 NUDT12 NUDT5 NUP155 NUP35 NUP62CL NUPR2 NXPH1 OCA2 OCLN ODF1 OLR1 OMA1 OPRM1 ORC6 OSBPL9 OSM OTC OTULINL OXNAD1 P3H4 PACS1 PALM3 PAPPA2 PARP10 PARP12 PARP14 PARP9 PCARE PCDHB11 PCID2 PCMTD1 PCSK6 PCTP PCYT2 PDCD2L PDCD7 PDE12 PDE3B PDF PDGFC PDGFRA PDIA3 PDIA5 PDK4 PDLIM2 PDLIM4 PER2 PERP PEX14 PF4 PFDN4 PFN3 PFN4 PGGHG PGLS PHB2 PHLDA2 PHOX2A PI16 PIANP PIK3R3 PIK3R5 PINLYP PITPNM3 PLA1A PLAU PLB1 PLBD1 PLCG2 PLCXD3 PLEC PLEKHJ1 PLEKHM3 PLIN4 PLK2 PLOD1 PLTP PM20D1 PMM2 PNMA1 PNMA2 PODNL1 POLE3 POLR1C POLR1E POLR2B POLR3D POMP POP7 PPARG PPFIA2 PPHLN1 PPM1D PPP1R12B PPP1R36 PPP1R37 PQBP1 PRCC PRDM1 PRDX1 PRF1 PRKCH PROS1 PRRG1 PRSS23 PSD4 PSIP1 PSMA2 PSMB4 PSMB6 PSMB8 PSMB9 PSMD14 PSME3 PSMG1 PSPC1 PSTPIP2 PTCD1 PTCD2 PTGER3 PTGR3 PTH2R PTMS PTPN5 PTPN7 PTPRU PXDC1 PYROXD2 QPCT QPCTL QPRT RAB13 RAB20 RAB27A RAB2A RAB32 RAB40C RABGAP1 RABGEF1 RABL3 RAC2 RAD18 RAE1 RALBP1 RAN RANBP1 RARB RARRES2 RASGRP2 RASIP1 RASSF8 RBBP5 RBM17 RBM19 RBM27 RBM4 RBM42 RBMS3 RBP3 RCSD1 REL RELCH RELT REXO4 RFT1 RFTN2 RFX4 RGS1 RGS18 RGS22 RHBDD3 RHOBTB2 RHOC RHOH RIC8B RIN2 RIN3 RIPK3 RMC1 RMND5A RNASE4 RNASEH2A RNF139 RNF169 RNF207 RNF213 RNF43 RNF7 RNFT1 RNFT2 RNH1 RPA3 RPH3AL RPL14 RPL19 RPL29 RPP40 RPRM RPS19 RPS2 RPUSD2 RRAGC RRAS RRBP1 RRN3 RRP15 RRP7A RSPH10B RSPH9 RTL3 RTN2 RTN4 RXFP1 RXRA SALL1 SAMD12 SAP30BP SARDH SAT2 SBK1 SCAI SCAMP2 SCARA3 SCGB3A2 SCMH1 SCN1A SEC23B SEL1L3 SEM1 SEMA3G SERPINB8 SERPINB9 SERPING1 SERTAD3 SF3A1 SFN SFXN3 SGCG SGK1 SH2B3 SH3BP1 SH3GL1 SH3TC1 SHB SHC1 SHISAL1 SHQ1 SIGLEC1 SIGLEC15 SIPA1 SIRAL1 SKAP2 SLAMF6 SLAMF8 SLC15A5 SLC19A1 SLC23A1 SLC25A16 SLC25A29 SLC25A39 SLC25A42 SLC25A48 SLC26A9 SLC27A1 SLC2A4 SLC2A9 SLC38A1 SLC38A12 SLC38A4 SLC39A1 SLC39A11 SLC40A1 SLC44A2 SLC44A3 SLC45A3 SLC50A1 SLC66A3 SLC6A3 SLC6A4 SLC7A11 SLC7A3 SLC9A1 SLFNL1 SLX1B SMARCA5 SMC1A SMC6 SMG8 SMG9 SMNDC1 SMPD2 SMPD3 SNAPC1 SNIP1 SNRK SNRPA1 SNRPC SNX16 SNX8 SOAT1 SOD3 SORBS3 SORD SOST SOX14 SOX15 SP100 SP110 SP140 SPA17 SPACA6 SPAG1 SPATA20 SPG11 SPINT1 SPINT3 SPP1 SPRY4 SPRYD4 SREBF1 SRFBP1 SRP68 SRRD SRSF5 SSBP1 ST13 ST14 ST3GAL3 STAB1 STAB2 STAP1 STBD1 STK17B STK25 STON2 STRADA STRADB STRBP STRN4 STX12 SUDS3 SUMF2 SUN3 SUSD6 SWAP70 SYCP2 SYMPK SYPL2 SYT16 SYT9 TADA2B TAF1B TAF8 TAGLN2 TAL1 TAMM41 TAOK3 TAP1 TAPBPL TARS1 TATDN2 TBC1D22B TBC1D30 TBC1D8B TBCD TBCEL TBPL1 TBXT TCF23 TCF7L2 TCIRG1 TDRD7 TECTA TECTB TENT5C TEPSIN TERF2 TET1 TEX261 TFCP2L1 TFPI2 TFR2 TGFB3 TGFBR2 TGM7 THAP3 THAP4 THEMIS2 THOP1 THRA TIMM44 TIMM50 TIMM8B TIPRL TJP2 TKFC TLE4 TLN1 TLR4 TLR5 TLR6 TLR8 TLR9 TM7SF2 TMED10 TMED5 TMEM106A TMEM116 TMEM126A TMEM140 TMEM150B TMEM170A TMEM18 TMEM200A TMEM242 TMEM243 TMEM252 TMEM268 TMEM270 TMEM35A TMEM37 TMEM63B TMEM86A TMPRSS6 TNFRSF19 TNFRSF1A TNFRSF21 TNFSF12 TNFSF13 TNFSF13B TNFSF18 TNFSF8 TNIP2 TNNC2 TNNI2 TNR TNS2 TOPORS TOR1AIP1 TOR4A TOX2 TPGS2 TPM3 TPST1 TRAF2 TRAPPC6A TRARG1 TREX1 TRIM17 TRIM21 TRIM27 TRIM3 TRIM45 TRIM47 TRIM5 TRIM63 TRIM69 TRIQK TRIR TRMT10A TRMT10B TRNAU1AP TRPC4AP TRPV1 TSHZ2 TSLIG1 TSLP TSPAN12 TSPAN15 TSPO TSPOAP1 TSPYL5 TSSK6 TTC14 TTC5 TTC7A TTLL2 TUBD1 TWF1 TYSND1 UBA7 UBALD2 UBE2G2 UBE2H UBE2J2 UBE2K UBE2R2 UBE2U UBE2Z UBE3C UBQLN1 UBR1 UBXN6 UCK1 UNC13D UNC45A UNCX USF2 USP27X USP51 UTP4 UTP6 UTRN VAMP3 VAMP8 VCL VEGFC VGLL2 VIPAS39 VMA22 VPS18 VPS39 VSIG10L VWA8 WBP1L WDCP WDR26 WDR5 WDR74 WDR83OS WHAMM WNT2B WRAP73 WRNIP1 WWC2 XAB2 XBP1 XDH XKRX XPO6 XPOT XTBD1 YBX3 YDJC YPEL4 YRDC YTHDF3 YY1 ZBP1 ZC3H14 ZC3H8 ZC3HAV1 ZDHHC9 ZFP36 ZFP36L1 ZFPM2 ZFYVE1 ZMPSTE24 ZMYM2 ZNF235 ZNF260 ZPR1 ZSWIM9 ZW10
Column: sj-xlsx-3-jcb-10.1177_0271678X221098811.xlsx-GOPlot_GMH_72H_vs_Cont_6H-genes

Genes (919): ABAT ABCA1 ABCA12 ABCA7 ABCC3 ABCD2 ABCG1 ABI3 ACAA2 ACER2 ACKR2 ACP3 ACSBG1 ACTG2 ADAMTS7 ADAP2 ADGRE1 ADIPOQ ADRA1A ADRB2 ADSS1 AGMO AGO4 AGR2 AGT AHSP AIF1 ALAS2 ALDH1A1 ALDH3B1 ALOX12 ALOX15 ALOX15B ALOX5 ALOX5AP ALOXE3 ALX3 AMELX AMY1A ANKFN1 ANO2 ANO3 ANXA11 ANXA3 ANXA4 APBB1IP APOA5 APOBEC1 APOD APOE APOH AQP4 AQP9 AR ARC ARHGAP15 ARHGAP25 ARHGAP44 ARHGEF3 ARID5A ARL11 ASAH2 ASGR2 ASIC4 ASPA ATAT1 ATOH7 ATP12A ATP13A4 ATP1A1 ATP1A2 ATP1A4 ATP1B2 ATP2A3 ATP2B2 ATP2B4 ATRNL1 AXL AZIN2 B3GNT5 BACH2 BARHL2 BARX2 BCAS1 BCL2A1 BCL2L10 BCL2L14 BCO2 BDKRB2 BEX4 BHLHE22 BHLHE41 BID BIN2 BIRC7 BLNK BMF BMP15 BMP4 BTK C1QA C1QB C1QC C1QL1 C1QTNF5 C2 C3 C3AR1 C4BPA C5AR1 CACNB4 CACNG3 CALHM2 CAMK2A CAMK2N1 CAMK4 CAP2 CAPG CARD14 CARD9 CARTPT CASP1 CATSPERZ CAVIN4 CBR4 CBX2 CCDC42 CCDC88B CCHCR1 CCK CCKBR CCL17 CCNO CCR5 CD101 CD180 CD200R1 CD22 CD24 CD244 CD274 CD28 CD302 CD33 CD38 CD4 CD53 CD6 CD68 CD7 CD74 CD84 CD86 CD8A CD8B CD9 CDC6 CDCA7 CEBPA CEMIP CFD CFH CFTR CHAD CHI3L1 CHN1 CHODL CHPT1 CHRM1 CHRNA6 CHST4 CIROP CLCNKA CLDN10 CLDN11 CLDN6 CLDN7 CLEC5A CLEC7A CLTRN CLU CMA1 CMKLR1 CMTM3 CMTM5 CMTM7 CNGB1 CNMD CNN2 CNP CNR2 CNTNAP1 COL11A2 COL2A1 COL6A1 COLEC11 COLQ CORO6 COX6A2 CP CPA3 CPLX1 CPLX3 CPNE6 CPQ CRHBP CRLF1 CRYAB CRYBB1 CSF1R CSF3R CST3 CTSA CTSC CTSE CTSH CTSS CTSZ CX3CL1 CX3CR1 CXCL1 CXCL14 CXCL2 CXCL6 CYBA CYBB CYP11A1 CYP27A1 CYP46A1 CYP7B1 CYTH4 CYTIP DACT1 DACT2 DAPK2 DBP DCHS1 DCX DDAH2 DDO DGAT2 DGKB DHRS7C DHX58 DLGAP2 DLK1 DLL3 DLX2 DLX5 DNAAF19 DNASE2 DOCK5 DOCK8 DOK1 DPT DPYSL3 DRAXIN DRD3 DUSP14 DUSP3 DUSP4 EBF3 EFHD1 EFNA4 EFNB1 EGR1 EGR3 ELF3 ENTPD2 EOMES EPB41 EPB41L2 EPB42 EPCAM EPHX2 EPOP EVI2B EXO1 EXPH5 EZH2 F10 F2RL3 FA2H FABP4 FAIM2 FAM107A FAM3B FBLIM1 FBN2 FBXO2 FCER1G FCGR1A FCGR2B FCGR3A FCGRT FCHSD1 FERMT3 FES FGD2 FGF19 FGF2 FGF3 FGF5 FGL2 FKBP1B FLNA FMN1 FMO5 FN3K FNDC5 FOLR2 FOXN4 FRMD7 FRRS1L FSCN3 FST FUT7 FUT9 FXYD1 FXYD2 FXYD3 FXYD7 FYB1 GABRA1 GABRA4 GABRA6 GABRD GABRR2 GAL3ST1 GDF15 GDNF GFAP GFI1B GFRA3 GH1 GHSR GIPR GJA1 GJA3 GJC2 GJC3 GLRB GLUL GNA15 GNB3 GPC2 GPNMB GPR161 GPR17 GPR183 GPR21 GPR31 GPR37L1 GPR6 GPR62 GPR88 GPRC5B GRIN2A GRIN2C GRIN3B GRK1 GRN GRP GSX2 GZMM H2BC12 HABP4 HAPLN1 HAPLN4 HAS2 HAVCR2 HCK HCLS1 HCRT HCRTR1 HCST HEMGN HES6 HES7 HEXB HK3 HLF HLX HMGA2 HMOX1 HNF4A HOPX HPCA HPGDS HPN HRH1 HRH3 HSD17B3 HSF2BP HSPA2 HSPB1 HTR6 HVCN1 HYAL1 ICAM5 IDH1 IFI27 IFNLR1 IGF1 IGF2BP1 IGF2BP2 IGFBPL1 IGSF1 IGSF3 IGSF9 IKZF1 IL10RA IL12A IL16 IL17B IL17RB IL18 IL1A IL1RAPL1 IL21R IL25 IL2RB IL34 IL6R IL7R ILDR2 INAVA INPP5D IRF5 IRF8 IRGM ISL1 ISLR2 ITGA2 ITGAL ITGAM ITGAX ITGB2 ITLN1 ITPKA IZUMO1R KANK1 KASH5 KCNA1 KCNA2 KCNAB1 KCNAB2 KCNC2 KCNF1 KCNG4 KCNH1 KCNH5 KCNIP3 KCNIP4 KCNJ10 KCNJ16 KCNJ4 KCNJ5 KCNJ9 KCNK12 KCNK4 KCNK9 KCNQ4 KCNS2 KCNS3 KCNV1 KDM2B KEL KERA KIAA1217 KIF26B KLF1 KLF11 KLF13 KLF9 KLHL6 KLK6 KRT71 L3MBTL3 LACC1 LAPTM5 LAT2 LCP1 LCP2 LEP LGALS3 LGI3 LGI4 LGMN LHX5 LHX9 LILRB4 LIMS2 LIN7A LIN7B LIPG LMNTD2 LPAR2 LPAR5 LRRK2 LST1 LURAP1 LY6G6C LY86 LYNX1 MAD2L2 MADCAM1 MAFA MAFF MAG MAL MAOB MBP MCM7 MCOLN3 MDGA1 MEI1 MERTK MFAP2 MGST1 MICAL1 MICB MLC1 MMD2 MMP12 MMP19 MMRN1 MPIG6B MPZ MRC1 MT3 MT4 MUC1 MUC6 MYBL2 MYCBPAP MYCL MYH6 MYLIP MYO18B MYO1F MYO1G MYO7A MYO7B MYOM2 MYOZ1 MYPN MYRF NAAA NAPB NAPEPLD NCCRP1 NCDN NCEH1 NCF1 NCKAP1L NDRG2 NEFH NEFL NES NEUROG2 NFAM1 NFATC2 NFIL3 NGF NHLH2 NINJ2 NIPAL4 NKX1-2 NKX2-1 NKX2-3 NKX3-1 NKX6-2 NLRC4 NLRC5 NLRP3 NMI NNAT NOX4 NPPC NPSR1 NR1D2 NR2F2 NR5A2 NRROS NRSN1 NSF NTRK1 NTSR1 NUAK2 ODAPH OMG OPALIN OSGIN1 OSMR OVOL2 P2RX1 P2RY12 P2RY13 P2RY6 PACSIN1 PADI2 PAFAH1B3 PANX2 PAPSS2 PARP10 PARVG PCARE PCDHGA1 PCSK2 PDK2 PER3 PEX5L PGF PGLYRP1 PGR PIK3CG PIK3R6 PIM1 PIWIL2 PKD1L2 PKP1 PLA2G2A PLA2G2C PLA2G2D PLA2G4A PLA2G7 PLA2R1 PLAU PLAUR PLD4 PLEK PLEKHF1 PLEKHG2 PLEKHM3 PLP1 PLPP3 PLPPR4 PLXNA3 PLXNB3 PM20D1 PNPO PODXL POLD1 POLQ POPDC3 PPIP5K2 PPP1R1B PPP1R3G PREX2 PRKCG PRR5 PRSS56 PSD4 PSMB8 PTAFR PTER PTGER1 PTGS1 PTGS2 PTPN3 PTPN6 PTPRC PTX3 PURB PXDN PYCARD RAB27B RAB29 RAB32 RAB33A RAB7B RAC2 RAD21L1 RAMP1 RAMP3 RASAL3 RASD2 RASGRF1 RASGRP1 RASSF5 RBM38 RBP3 RETSAT RGR RGS1 RGS14 RGS18 RHAG RHD RIPK4 RNF152 RNF213 RNF43 ROBO3 RPE65 RREB1 RRH RSAD2 RSPO1 RTL4 RUNX1T1 RUNX2 S100A13 S100A4 S100A9 S100B S1PR1 S1PR2 SAMD9 SASH3 SAT1 SCEL SCG5 SCML2 SCN1B SCN2B SCN4B SCN7A SCN9A SDC1 SDC4 SELL SEMA3F SEMA4C SERPINC1 SERPINE1 SERPING1 SFN SFRP4 SFXN5 SGCA SGCG SGPP2 SH2B2 SH3RF2 SIGLEC1 SIGLEC10 SIGLEC5 SINHCAF SIRPA SLA SLAMF1 SLAMF8 SLC11A1 SLC12A3 SLC13A5 SLC14A1 SLC15A3 SLC17A7 SLC17A9 SLC18A3 SLC23A1 SLC24A2 SLC25A18 SLC25A43 SLC25A48 SLC27A2 SLC27A5 SLC29A3 SLC30A2 SLC30A3 SLC34A1 SLC37A2 SLC39A12 SLC39A4 SLC44A1 SLC44A3 SLC45A3 SLC46A3 SLC4A1 SLC4A4 SLC60A1 SLC6A4 SLC6A5 SLC7A11 SLC8A2 SLC9A4 SLC9A9 SLCO2B1 SLCO4A1 SMYD1 SNAP25 SNCG SOST SOX10 SOX11 SOX12 SOX14 SP5 SPARCL1 SPATA22 SPI1 SPP1 SRGAP1 SRL SRPK3 SSC5D ST14 ST18 STAB1 STAT5A STAT6 STC2 STING1 STK36 STX11 STYK1 SUSD5 SYK SYN2 SYNPO SYT1 SYT10 SYT12 SYT17 SYT2 TACSTD2 TAL2 TCIRG1 TEAD2 TECTA TEKT5 TENT5C TESC TFAP2C TFAP2D TFAP4 TFCP2L1 TFEB TGFB1 TGFB2 THBS1 THBS2 THEMIS2 THRB THRSP THY1 TIFAB TIMELESS TIPE1 TIPE2 TLR2 TLR3 TLR4 TLR6 TLR7 TLR8 TLR9 TMEM119 TMEM131L TMEM144 TMEM176A TMEM25 TMEM37 TMEM63A TMEM86B TMEM91 TMOD1 TMPRSS13 TNC TNFRSF1B TNFSF13B TNFSF15 TNFSF4 TNMD TNN TNS3 TPCN2 TPH2 TPP1 TPPP TPPP3 TPTE2 TREM2 TRIL TRIM10 TRIM55 TRIM67 TRIOBP TRIP13 TRPC6 TRPM5 TRPV5 TSHR TSKU TSPO2 TTPA TUBB2B TYROBP UGT8 UNC13C UNC93B1 UNCX USH1C USP2 VASH2 VAV1 VAV2 VCAN VIP VIT VNN1 VSIR VSNL1 VWA2 VXN WAS WDFY4 WFS1 WIPF1 WNT10A WNT2 YBX3 ZBP1 ZBTB7B ZFHX3 ZGLP1 ZIC4
Column: sj-xlsx-3-jcb-10.1177_0271678X221098811.xlsx-GOplot_GMH_72H_vs_6H-genes

Paper: PMC9441725 (part 2 of 2)
